Gene lists read by software from the paper's tables and supplementary files (Rummagene). Names were converted to human gene symbols, whatever the organism studied; row order is not kept.

Genes (52): ALCAM ANG ANXA1 APP AXL B2M C1QBP C1R C1RL C1S C2 C4A C4B CAPZA1 CAPZA2 CD55 CFI CHID1 CLU CSF1 CSK CTSL CTSS ERAP1 ERAP2 HLA-B HLA-C HMGB1 HMGB2 ICOSLG IGL IL1RAP IRF7 ITCH KRT16 LGALS3 MIF NLRP1 OTUB1 PCBP2 PGLYRP2 PTX3 PYCARD SERPING1 SFTPD SPON2 SSC5D TLR1 TRIM28 TRIM31 TRPM4 UBA52
Column: Table_8.XLSX-Supp-Table_8A-Unnamed_2
Caption: differentially abundant proteins, such as ERAP1, ALCAM, and CTSS were also up-regulated (Figure 6A, **Supplementary Table 8A**)  Click here for additional data file

Genes (13): C1QBP C1R C1RL C1S C2 C3 C4A C4B CD55 CFI CLU IGL SERPING1
Column: Table_8.XLSX-Supp-Table_8B-Unnamed_2
Caption: differentially abundant proteins, such as ERAP1, ALCAM, and CTSS were also up-regulated (Figure 6A, **Supplementary Table 8A**)  Click here for additional data file

Genes (46): B2M CAMK2D CD44 GBP1 GBP2 HLA-A HLA-B HLA-C HSPB1 ICAM1 IFI30 IRF7 NCAM1 OASL PSMA1 PSMA2 PSMA3 PSMA4 PSMA5 PSMA6 PSMA7 PSMB1 PSMB10 PSMB2 PSMB3 PSMB4 PSMB5 PSMB6 PSMB7 PSMB8 PSMB9 PSMD1 PSMD10 PSMD14 PSMD3 PSMD4 PSMD5 PSMD6 PSME1 PSME2 PSME3 RAD23B STAT1 TRIM31 TXNL1 VCP
Column: Table_8.XLSX-Supp-Table_8C-Unnamed_2
Caption: differentially abundant proteins, such as ERAP1, ALCAM, and CTSS were also up-regulated (Figure 6A, **Supplementary Table 8A**)  Click here for additional data file

Genes (850): A2M AARS1 ABI3BP ACAT2 ACLY ACO1 ACO2 ACP5 ACTA1 ACTB ACTBL2 ACTC1 ACTN1 ACTN2 ACTN3 ACTN4 ACTR2 ACTR3 ADAM10 ADAMTS1 ADH5 ADPRS ADSS2 AEBP1 AFP AGA AGRN AHCY AHNAK AHSA1 AHSG AK1 AK2 AKAP12 AKR1A1 AKR1B1 ALB ALCAM ALDH1A1 ALDOA ALDOC ANGPTL2 ANP32B ANPEP ANTXR1 ANXA1 ANXA2 ANXA5 ANXA6 AP1B1 AP2A1 AP2B1 AP2M1 APEH APEX1 APLP2 APOE APP ARCN1 ARF3 ARF4 ARHGAP1 ARHGDIA ARPC2 ARPC3 ARPC4 ARPC4-TTLL3 ARPC5 ARSA ART4 ASAH1 ATP5F1B ATP5F1D ATP6AP1 ATP6AP2 ATRN AXL B2M B4GALT1 B4GAT1 BASP1 BAX BCAT1 BGN BID BLMH BMP1 BPNT1 BST1 BTD C1QBP C1R C1RL C1S C2 C3 C4B CADM4 CALD1 CALM1 CALR CALU CAND1 CANT1 CANX CAP1 CAPN1 CAPN2 CAPNS1 CAPZA1 CAPZA2 CAPZB CARS1 CAST CAVIN1 CBR1 CBX1 CBX3 CCDC80 CCN1 CCN2 CCT4 CCT5 CCT8 CD109 CD151 CD248 CD44 CD55 CD63 CD81 CD9 CDC37 CDH11 CDH13 CDH2 CFB CFD CFH CFI CFL1 CFL2 CHI3L1 CHID1 CLEC11A CLEC3B CLIC1 CLIC3 CLIC4 CLN5 CLSTN1 CLSTN2 CLTC CLTCL1 CLU CMBL CMPK1 CNDP2 CNN2 CNN3 CNPY2 COL10A1 COL12A1 COL14A1 COL1A1 COL1A2 COL2A1 COL3A1 COL4A1 COL4A2 COL5A1 COL5A2 COL6A1 COL6A2 COL6A3 COPA COPE COPG1 COPS4 CORO1C COTL1 CPA4 CPE CPPED1 CPQ CPZ CRABP2 CRK CSF1 CSPG4 CSRP1 CST1 CST3 CSTB CTBS CTHRC1 CTSA CTSB CTSC CTSD CTSK CTSL CTSS CTSZ CTTN CUTA CYCS CYRIB CZIB DAG1 DBI DBN1 DCN DCPH1 DCTN1 DDAH1 DDAH2 DDB1 DDR2 DDT DDX39A DES DKK3 DLD DNAH1 DNASE2 DPP3 DPP7 DPYSL2 DSTN DYNLL2 ECH1 ECHS1 ECM1 EDIL3 EEA1 EEF1A1 EEF1B2 EEF1D EEF1G EEF2 EFEMP2 EHD2 EIF4A1 EIF4A2 EIF4G1 EIF5A EIF5AL1 EIF6 EMILIN1 ENG ENO1 ENO2 ENO3 ENOPH1 EPHA2 EPHA5 EPYC ERAP1 ERAP2 ERH ERP29 ERP44 ESYT1 ETF1 EXT1 EXT2 EXTL2 EZR F10 FABP4 FABP5 FAH FAHD1 FAM114A1 FAM3C FARP1 FASN FAT1 FBLN1 FBLN5 FBN1 FDPS FERMT2 FH FHL1 FKBP10 FKBP1A FKBP2 FKBP3 FKBP4 FKBP7 FKBP9 FLNA FLNB FLNC FN1 FSCN1 FSTL1 FUCA1 FUCA2 GAA GALNS GALNT1 GALNT10 GALNT2 GALNT5 GAPDH GASK1B GBE1 GBP1 GBP2 GBP3 GC GCLC GDF15 GDI1 GDI2 GGCT GGH GLB1 GLO1 GLOD4 GLRX GLRX3 GLUD1 GM2A GMFB GNB1 GNB2 GNPDA1 GNPTG GNS GOLM1 GOT1 GOT2 GPC1 GPI GRIN3B GRN GSN GSR GSS GSTO1 GSTP1 GSTT1 GYG1 H2BC21 H4C1 HARS1 HARS2 HBA1 HBD HDGF HEBP1 HEBP2 HEXA HEXB HIBADH HK1 HLA-A HLA-B HLA-C HMCN1 HMGB1 HNRNPA1L2 HNRNPA2B1 HNRNPAB HNRNPC HNRNPCL2 HNRNPD HNRNPH1 HNRNPH3 HNRNPK HNRNPR HNRNPU HPX HSP90AA1 HSP90AB1 HSP90B1 HSPA13 HSPA1B HSPA2 HSPA4 HSPA5 HSPA6 HSPA8 HSPB1 HSPD1 HSPE1 HSPG2 HSPH1 HTRA1 HYOU1 ICAM1 ICOSLG IDE IDH1 IDO1 IDS IDUA IFI30 IGF2R IGFBP3 IGFBP4 IGFBP5 IGFBP6 IGFBP7 IGSF8 IL1RAP ILF3 INHBA IPO5 IQGAP1 ISG15 ISLR ISOC1 ISYNA1 ITGA6 ITGAV ITGB1 ITIH2 ITIH4 ITM2B KIAA1328 KPNB1 KRT1 KRT10 KRT13 KRT14 KRT16 KRT2 KRT5 KRT6B KRT9 KTN1 LAMA1 LAMA2 LAMA4 LAMA5 LAMB1 LAMB2 LAMC1 LAMP1 LAMP2 LAP3 LASP1 LBH LCP1 LDHA LDHAL6B LDHB LDLR LGALS1 LGALS3 LGALS3BP LGMN LIPA LMAN2 LMNA LMNB1 LMNB2 LOXL2 LRP1 LSM8 LTA4H LTBP2 LTF LUM LZIC MACF1 MAGOH MAN1A1 MAN1B1 MAN2A1 MAN2B1 MAN2B2 MANBA MANF MAP3K12 MAP4 MAPRE1 MARCKS MARCKSL1 MASP1 MATN2 MCFD2 MDH1 MDH2 ME1 MEGF8 MESD MFAP4 MFGE8 MGAT5 MIA3 MINPP1 MMP1 MMP10 MMP11 MMP14 MMP2 MMP3 MRC2 MRGPRF MSN MTAP MTPN MXRA5 MXRA8 MYDGF MYH10 MYH11 MYH14 MYH9 MYL12A MYL6 MYL6B MYL9 MYLK NACA NAGA NAGLU NAXE NBL1 NCAM1 NDUFAB1 NECTIN2 NEGR1 NEO1 NES NIBAN2 NID1 NID2 NME1 NOMO1 NPC2 NPEPPS NPM1 NRP1 NRP2 NT5E NUCB1 NUCB2 NUCLEOLIN NUDC NUDT5 NUTF2 OAF OLA1 OLFML1 OLFML3 OSTF1 OTUB1 P4HB PAFAH1B1 PAM PAMR1 PAPPA PARK7 PARVA PCBP1 PCDH18 PCDH7 PCMT1 PCNA PCNT PCOLCE PCSK9 PDCD1LG2 PDCD5 PDCD6IP PDGFC PDGFD PDGFRA PDGFRB PDIA3 PDIA4 PDIA6 PDLIM5 PDLIM7 PEA15 PEBP1 PEPD PFDN4 PFN1 PGAM1 PGAM2 PGAM4 PGD PGK1 PGK2 PGLS PGLYRP2 PGM1 PGM2 PITPNA PKM PLA2G15 PLAT PLAUR PLBD1 PLBD2 PLEC PLIN3 PLOD1 PLOD3 PLS1 PLS3 PLTP PLXDC2 PLXNB2 PNP POSTN PPIA PPIAL4A PPIB PPIC PPME1 PPP1CB PPP1R7 PPP2R1A PPT1 PRCP PRDX1 PRDX2 PRDX5 PRDX6 PRELP PREP PRKCSH PRNP PROCR PROS1 PRPH PSAP PSAT1 PSG4 PSG5 PSG7 PSG9 PSMA1 PSMA2 PSMA3 PSMA4 PSMA5 PSMA6 PSMA7 PSMB1 PSMB2 PSMB3 PSMB4 PSMB6 PSMB7 PSMB8 PSMB9 PSMD5 PSME1 PSME2 PSPH PTBP1 PTGDS PTGFRN PTGR1 PTK7 PTN PTPA PTPRG PTPRK PTPRS PTX3 PUF60 PVR PXDN PYCARD PZP QPRT QSOX1 RAB11B RAD23B RAP1B RARRES2 RBBP7 RBM8A RBMX RBP1 RCN1 RCN2 RCN3 RDX REXO2 RHOA RMDN1 RNASE4 RNASET2 RNH1 RNPEP RO60 RPL12 RPLP0 RPLP1 RPLP2 RPS12 RPS28 RRBP1 RSU1 RTN4 S100A11 S100A13 S100A4 S100A6 SACS SDC2 SDC4 SDCBP SDF4 SEC22B SEC23A SECTM1 SELENBP1 SELENOM SEMA3A SEMA3B SEMA7A SEPHS1 SERPINA5 SERPINB1 SERPINB6 SERPINC1 SERPINE1 SERPINE2 SERPINF1 SERPING1 SERPINH1 SERPINI1 SET SGSH SH3BGRL SH3BGRL3 SHISA5 SIL1 SKP1 SLC38A10 SLC3A2 SMPDL3A SND1 SOD1 SOD2 SOD3 SPARC SPG11 SPOCK1 SPON2 SPTAN1 SPTBN1 SRGN SSB ST13 STAT1 STC1 STC2 STMN1 SULF1 SUPT16H SYNCRIP TAGLN TAGLN2 TALDO1 TARS1 TBCA TCN2 TF TFPI TFRC TGFBI TGM2 THBS1 THBS2 THBS3 THOP1 THY1 TIMP1 TIMP2 TKT TLN1 TLN2 TNC TNFSF13B TNXB TP53I3 TPD52L2 TPI1 TPM1 TPM2 TPM3 TPM4 TPP1 TPT1 TRIP11 TSN TSPAN9 TUBA1B TUBA1C TUBB TUBB2A TWF1 TWF2 TWSG1 TXN TXNDC12 TXNDC17 TXNDC5 TXNL1 TXNRD1 UBA1 UBA52 UBE2I UBE2K UBE2L3 UBE2L6 UBE2N UBR4 UCHL1 UFM1 UGP2 ULBP2 UROD USP5 VAPA VASN VAT1 VCAN VCL VCP VIM VPS13D VPS26A VPS35 VTN WARS1 XPO1 XRCC5 XRCC6 YWHAB YWHAE YWHAG YWHAH YWHAQ YWHAZ ZNF614
Column: Table_5.XLSX-Supp-Table_5-Unnamed_2; Table_1.XLSX-Supp-Table_1-Unnamed_2
Caption: each protein corresponding to control samples [log2-ratio expressed in units of standard deviation (Zq), **Supplementary Table 5**]  Click here for additional data file

Paper: PMC6932983
